Paper: PMC8305872
Source: Rummagene, which extracts columns of genes from supplementary tables. Genes are given as human symbols even where the study used another organism, and not in the table's order.

Column: 40337_2021_Article_447.nxml--Participant
Caption: Table **1**  Information about carer participants (n = 9) and their AI’s eating disorder diagnosesC1C3C4C7C12C13C14C15C17
Genes (5): C3, C4A, C7, PLAC8, SUPT20H
